Source: Rummagene, which extracts columns of genes from supplementary tables. Genes are given as human symbols even where the study used another organism, and not in the table's order.

Genes (14): ABCG2, ALCAM, ALDH1A1, CD44, CD9, CD93, DPP4, IL3RA, LGR5, NANOG, POU5F1, PROM1, SOX2, THY1
Column: fcell-09-668851.nxml--Markers
Caption: several markers and their combinations used to identify CSCs in a variety of cancers (**Table 1**)  CSC markers identified in different cancersCD133CD44CD123CD26CD117/c-KITCD93CD9CD25ABCG2CD49f (ITGA6)CD66EpCAM/ESACD90CD166LGR5OCT4SOX2NANOGALDH1A1

Paper: PMC8209516
